Gene lists read by software from the paper's tables and supplementary files (Rummagene). Names were converted to human gene symbols, whatever the organism studied; row order is not kept.

Genes (1920): A2ML1, A4GALT, AACS, ABCA7, ABCC10, ABCG1, ABHD11, ABHD14B, ABHD17C, ABHD5, ABI1, ABRACL, ACBD3, ACCS, ACOX3, ACP2, ACP6, ACSL3, ACSS1, ACTBL2, ACTR3C, ACVR1, ACVR1B, ACVR2A, ADAM28, ADAM9, ADAMTS17, ADAT3, ADGRE3, ADGRF1, ADGRF3, ADGRG1, ADGRL2, ADIPOR1, ADM2, ADPGK, ADSS2, AFDN, AGA, AGAP5, AGFG2, AGK, AGR2, AGR3, AGRN, AK9, AKAP9, AKR1A1, ALCAM, ALDH18A1, ALDH1A3, ALDH1L1, ALDH3A1, ALDH3A2, ALDH9A1, ALG1, ALG10, ALG10B, ALG11, ALG12, ALG14, ALG2, ALG3, ALG5, ALG6, ALOX12, ALPK1, ALX1, ALX3, ALX4, AMIGO3, AMTN, ANAPC2, ANKHD1, ANKK1, ANKRA2, ANKRD13A, ANKRD36C, ANKRD49, ANKZF1, ANO1, ANO10, ANXA1, ANXA2, ANXA3, AP1M2, AP3B1, APBA3, APBB3, APCDD1L, APH1A, APIP, APLF, AQP3, AQP5, AQR, ARF4, ARFGAP3, ARFGEF1, ARFGEF3, ARFIP2, ARG2, ARHGAP12, ARHGAP18, ARHGAP26, ARHGAP27, ARHGAP32, ARHGAP5, ARHGAP8, ARHGEF16, ARHGEF19, ARHGEF28, ARHGEF3, ARHGEF35, ARHGEF37, ARHGEF38, ARHGEF5, ARK2N, ARL1, ARL4C, ARRDC1, ARRDC2, ARRDC3, ARSA, ARSJ, ASAP3, ASCC2, ASCL3, ASCL4, ASIC5, ASS1, ATF6, ATG101, ATL2, ATP11B, ATP13A5, ATP1A1, ATP1B1, ATP2A3, ATP2C2, ATP6V0A2, ATP6V0A4, ATP6V0E1, ATP6V1B1, ATP6V1C2, ATP6V1G1, ATP8B1, AUP1, AUTS2, AZGP1, B3GALT4, B3GALT5, B3GNT3, B3GNT5, B3GNT6, B4GALT1, B4GALT3, BACE2, BAIAP2L1, BARX2, BAZ2B, BBC3, BCDIN3D, BCKDHB, BCL2L11, BCL3, BEND3, BEND7, BET1L, BICDL2, BIK, BMAL2, BMF, BPIFB1, BPIFB2, BPIFB6, BPNT1, BRMS1, BRPF3, BSND, BSPRY, C10orf95, C11orf16, C11orf24, C11orf52, C15orf62, C17orf107, C19orf33, C1GALT1, C1RL, C1orf116, C1orf210, C1orf226, C2CD4D, C2orf15, C2orf68, C5orf46, C5orf63, C6orf132, C6orf141, C6orf58, C8orf76, C9orf152, CA13, CACFD1, CALML3, CAMSAP3, CANT1, CAPN1, CAPN2, CAPN9, CARD14, CARD6, CARHSP1, CASP2, CASP4, CASZ1, CATSPERB, CBFB, CBLC, CBR3, CCDC117, CCDC122, CCDC125, CCDC134, CCDC14, CCDC146, CCDC148, CCDC15, CCDC186, CCDC57, CCDC6, CCDC88C, CCDC97, CCDC9B, CCL17, CCL28, CCNC, CCNG1, CCPG1, CCSER1, CD14, CD164, CD164L2, CD2AP, CD44, CD46, CD5, CD59, CD63, CD82, CD9, CDC42BPG, CDC42EP1, CDC42EP5, CDC50B, CDCP1, CDH1, CDH12, CDH26, CDH3, CDK2AP1, CDK3, CDK5RAP2, CDK5RAP3, CDK6, CDRT4, CDS1, CEACAM1, CEACAM6, CELSR1, CENPC, CENPX, CEP41, CEPT1, CERS4, CES3, CES5A, CFAP44, CFH, CFTR, CGB7, CGN, CGNL1, CGREF1, CHAD, CHAF1B, CHD9, CHDH, CHI3L1, CHI3L2, CHID1, CHKA, CHKB, CHMP4C, CHPF2, CHPT1, CHRM1, CHRM3, CHRNA9, CHST4, CHST6, CHST9, CIB1, CIDEB, CIMAP1B, CITED4, CKAP4, CLCC1, CLCF1, CLCN3, CLCNKB, CLDN10, CLDN12, CLDN17, CLDN20, CLDN23, CLDN24, CLDN3, CLDN4, CLDN7, CLDN8, CLEC19A, CLIC6, CLINT1, CLK3, CLMN, CLN3, CLN6, CLPTM1L, CMA1, CMPK1, CMTM6, CMTM8, CMTR2, CNFN, CNGA1, CNKSR1, CNMD, CNPY2, CNTNAP3B, COASY, COG3, COG5, COG6, COL10A1, COMTD1, COPB1, COPB2, COPG1, COPZ1, COQ4, CORO1B, CORO2A, CP, CPD, CPLX3, CPNE3, CPSF4L, CPTP, CRACR2A, CRACR2B, CRB3, CREB3L1, CREB3L2, CREB3L4, CREG1, CRISP3, CRNN, CRYBB3, CSN3, CSNK1D, CSTA, CSTB, CTBP2, CTBS, CTNND1, CTSD, CTSO, CTSZ, CX3CL1, CXADR, CXCL14, CXCL16, CXCL17, CXCL5, CYB561, CYB561D2, CYB5R2, CYP27A1, CYP2A13, CYP2F1, CYP2R1, CYP39A1, CYP4X1, CYTH2, D2HGDH, DACT2, DAP, DAPP1, DCAF16, DCST2, DDI2, DDR1, DDRGK1, DDX23, DEF6, DEFB1, DEFB104B, DEFB108B, DENND11, DENND1B, DENND2D, DEPTOR, DERL2, DERL3, DGKA, DHRS1, DHRS13, DHRS7B, DHX16, DHX32, DIO2, DLK2, DLL1, DLX4, DMBT1, DMRTA1, DNAH5, DNAJB12, DNAJC1, DNAJC10, DNAJC16, DNAJC17, DNAJC25, DNAJC3, DNASE2, DNASE2B, DOP1B, DPAGT1, DPM2, DPM3, DPP3, DPP7, DPY19L3, DRC4, DRD2, DSC2, DSG2, DSG3, DTNB, DTX2, DTX4, DUS1L, DUS3L, DUSP16, DUSP23, DUSP4, DUSP6, DYNC2I2, DYNLT4, EBLN2, EDDM3B, EDEM3, EDN3, EEF1AKMT3, EEF1D, EEIG1, EEIG2, EFNA1, EFNA4, EFNA5, EGF, EGFR, EHF, EIF2AK1, EIF2AK3, EIF2B5, EIF4EBP1, EIF4EBP3, ELAPOR1, ELF1, ELF2, ELF3, ELF5, ELL2, ELMO3, EML4, EMP1, ENDOU, ENOSF1, ENPP3, ENTPD3, ENTPD4, ENTPD6, ENTPD7, ENTPD8, EPB41L4A, EPCAM, EPHA1, EPHA2, EPHB3, EPHB4, EPN3, EPS8L2, ERBB2, ERBB3, ERGIC1, ERGIC3, ERI2, ERLEC1, ERLIN2, ERMP1, ERN1, ERN2, ERO1A, ERP29, ERP44, ERV3-1, ESCO1, ESM1, ESRP1, ESRP2, ETV4, ETV6, EVA1B, EYA2, F11R, F2R, F2RL2, F3, F5, FAHD2A, FAM107B, FAM110A, FAM111A, FAM114A1, FAM120B, FAM174B, FAM177B, FAM20A, FAM221A, FAM3B, FAM3D, FARP1, FBN3, FBXL4, FBXL8, FBXO34, FBXO4, FBXO48, FBXW10B, FBXW8, FBXW9, FDCSP, FDFT1, FGFBP1, FGFRL1, FGGY, FHIP1A, FHIP2B, FHIT, FICD, FKBP11, FKBP15, FKBP2, FLII, FMN1, FMO1, FMO2, FMO5, FNBP1L, FNDC3A, FNDC3B, FOLH1, FOLR1, FOXA1, FOXC1, FOXD4L4, FOXD4L5, FOXI1, FOXI2, FOXP4, FOXQ1, FRK, FRMD4B, FSAF1, FSCN2, FUCA1, FURIN, FUT2, FUT3, FUT4, FUT5, FUT6, FXYD3, FZD10, FZD6, GAA, GABRP, GAK, GALE, GALNT1, GALNT12, GALNT3, GALNT4, GALNT5, GALNT6, GALNT7, GANC, GAREM1, GBP3, GBP6, GCC2, GCNT2, GCNT3, GDAP2, GDF5, GDPGP1, GEN1, GFPT1, GFUS, GGA2, GGT6, GHDC, GIPC1, GIPR, GJB2, GJC3, GK5, GLB1, GLB1L3, GLMP, GLYATL2, GMDS, GMPPA, GMPPB, GNA15, GNAS, GNE, GNL3, GNPTAB, GOLGA2, GOLGA5, GOLGA6L9, GOLGB1, GOLM1, GOLPH3, GOLPH3L, GORAB, GORASP1, GORASP2, GPBP1L1, GPCPD1, GPD2, GPHRB, GPR108, GPR157, GPR160, GPR87, GPRC6A, GPT2, GRB7, GRHL1, GRHL2, GRIP1, GRN, GRTP1, GSR, GSTA5, GSTK1, GSTO2, GTF3C2, GTPBP2, GTPBP3, GUSB, GXYLT2, H1-0, H6PD, HAUS4, HCAR1, HDLBP, HEATR5B, HEBP2, HECTD3, HERPUD1, HES1, HEXB, HFE, HHAT, HHIPL2, HID1, HIP1R, HLCS, HM13, HMG20B, HMGCS1, HNRNPH1, HOMER2, HOOK1, HOOK2, HPS1, HPS5, HPSE, HS3ST3B1, HSBP1L1, HSCB, HSD11B2, HSD17B2, HSD17B8, HSH2D, HTN1, HTR3A, HYPK, ICA1, IDUA, IER3IP1, IFI16, IFNAR1, IFNGR2, IFNLR1, IGFL1, IGLL5, IGSF3, IGSF9, IKBKB, IKZF2, IL17RC, IL17RD, IL19, IL1RN, IL20RA, IL36R, IL5RA, ILDR1, INHBB, INPP5D, INSR, INTS5, IQANK1, IQGAP2, IRF3, IRF6, IRX1, IRX2, IRX3, IRX4, IRX5, ISL2, ISM1, ITGA2, ITGA6, ITGB4, ITGB8, ITM2B, ITPKC, ITPR2, ITPRID1, ITPRID2, IVL, IVNS1ABP, JCHAIN, JMJD7, JTB, KAZALD1, KCNA3, KCNE3, KCNK5, KCNK6, KCNMB3, KCNN4, KCNS3, KCTD14, KDELR1, KDELR2, KDELR3, KDF1, KDM1A, KDM4E, KDM7A, KHDC4, KIAA0040, KIAA0319L, KIAA1217, KIAA1549, KIAA1671, KIF13B, KIR3DL2, KIT, KLF3, KLF5, KLHDC7A, KLHL24, KLHL28, KLHL6, KLK10, KLK11, KLK12, KLRG2, KMT5B, KRABD2, KREMEN1, KRR1, KRT13, KRT17, KRT18, KRT19, KRT23, KRT3, KRT4, KRT7, KRT76, KRT8, KRT84, KRTAP13-1, KRTAP20-1, KRTCAP2, KRTCAP3, LACRT, LAMA3, LAMB3, LAMC2, LARGE2, LAX1, LCN2, LCOR, LDLRAD1, LDLRAD2, LDLRAD3, LENEP, LEO1, LEPR, LFNG, LGALS3, LGALS3BP, LGALS8, LHFPL2, LHFPL7, LHX8, LIMD1, LIMK2, LIPH, LITAF, LLGL2, LMAN1, LMAN1L, LMAN2, LMF1, LMF2, LMX1B, LNX1, LNX2, LOXL4, LPAR3, LPAR5, LPAR6, LPCAT3, LPO, LRATD2, LRBA, LRIG3, LRP11, LRP5, LRP6, LRRC1, LRRC26, LRRC31, LRRC45, LRRC57, LRRC59, LRRC8E, LRRK1, LRTM1, LSM8, LSR, LTBR, LTF, LURAP1L, LXN, LYPLA1, LYPLA2, LYSMD4, LYZ, M6PR, MACC1, MACROH2A1, MAL, MAL2, MAML2, MAML3, MAN1B1, MAN2B1, MANBA, MANSC1, MAP1LC3C, MAP3K1, MAP3K13, MAPK13, MARCHF3, MARCHF5, MARK2, MARVELD2, MARVELD3, MAS1L, MAST4, MCEE, MCM9, MCTP2, MDFI, MDK, MED23, MEI1, MEIS2, MELTF, MEN1, MESD, MESP2, MET, METTL25, METTL27, MEX3A, MFSD1, MFSD11, MFSD12, MFSD6, MFSD6L, MGAM2, MGAT4A, MGLL, MGST2, MIA, MIA2, MIA3, MIEF2, MIMS2, MIPEP, MIPOL1, MIS18BP1, MISP3, MKRN2OS, MKRN3, MKS1, MLLT3, MLPH, MMP10, MMP11, MMP21, MMP27, MMP3, MMP7, MNMIP1, MOGAT1, MOGS, MON2, MPHOSPH6, MPV17L, MPZL1, MPZL2, MPZL3, MRGPRG, MRGPRX3, MRI1, MS4A4E, MSGN1, MSLN, MTHFSD, MTMR12, MTNR1A, MTRFR, MTUS1, MTX3, MUC1, MUC15, MUC16, MUC19, MUC20, MUC21, MUC4, MUC5B, MUC7, MYBPH, MYCBP, MYCN, MYDGF, MYH14, MYL12B, MYO5B, MYO5C, MYO6, MYSM1, MZB1, N4BP2, NAA40, NAAA, NAALADL2, NAGA, NAGK, NAGLU, NANS, NAPRT, NCALD, NCK2, NCOA7, NCSTN, NDST2, NECTIN2, NECTIN4, NEDD4L, NEIL1, NEK8, NELFA, NEMP2, NET1, NEU1, NFAT5, NFATC2, NFIB, NFKBIZ, NHERF1, NHLRC2, NHLRC3, NHSL3, NIBAN2, NIPAL2, NKX2-3, NKX2-6, NKX3-1, NMRAL1, NMRK1, NOA1, NOD2, NOL3, NOP53, NOPCHAP1, NOSTRIN, NOXA1, NPC1, NPIPB15, NPY2R, NR2C2AP, NR2F6, NRG2, NSMCE4A, NSUN7, NT5C2, NTF4, NTN4, NUCB2, NUDT19, NUDT22, NUDT8, NUFIP2, NUGGC, NUP205, NUS1, NXPE2, OAT, OCIAD2, ODAM, ODR4, OGFOD2, OGFOD3, OGFRL1, OMA1, OPRPN, OR10Q1, OR10W1, OR1J1, OR1L8, OR2A4, OR2A7, OR2G6, OR2T29, OR2T3, OR2T34, OR2T35, OR2T5, OR6C70, ORMDL2, ORMDL3, OS9, OSBPL10, OSR1, OTOP1, OTX1, OVOL2, OXGR1, OXR1, P2RX4, P4HA2, P4HB, PABPC1, PACS1, PAFAH2, PAK4, PALMD, PALS1, PANX3, PAPSS1, PAQR4, PATJ, PATZ1, PAX3, PAX9, PBOV1, PCBD2, PCDH1, PCGF3, PCMTD1, PDCD4, PDCL, PDE6A, PDE7A, PDF, PDGFC, PDIA6, PDIK1L, PDK1, PDLIM4, PDXDC1, PDZK1IP1, PER2, PERP, PET100, PEX13, PEX7, PGAP3, PGAP6, PGBD2, PGCKA1, PGLS, PGM3, PHACTR4, PHB1, PHETA2, PHGDH, PHLDA1, PHLDB3, PHYHD1, PI3, PI4K2B, PIAS3, PIERCE2, PIGH, PIGM, PIGN, PIGO, PIGR, PIK3AP1, PIK3IP1, PIK3R1, PIM3, PIP, PIP4K2C, PIP5KL1, PITPNA, PITX1, PITX2, PKN3, PKP2, PLA2G4A, PLA2R1, PLAAT4, PLAG1, PLAGL2, PLCB4, PLD1, PLD2, PLEKHA7, PLEKHG4B, PLEKHG6, PLEKHM1, PLEKHS1, PLIN5, PLPP2, PLPP5, PLPP6, PLSCR1, PLXNB2, PMM2, PNPLA7, POC1B, POU5F1B, PPA2, PPARGC1A, PPCS, PPDPF, PPFIBP2, PPIL2, PPL, PPM1H, PPM1L, PPP1CA, PPP1R26, PPP1R9A, PRB3, PRDM1, PREB, PRELID1, PRICKLE1, PRKAA1, PRKCI, PRKCSH, PRKD2, PRKRIP1, PROM1, PROM2, PROSER1, PROSER2, PRPF18, PRPSAP1, PRR15L, PRR27, PRR4, PRRC1, PRRG2, PRRG4, PRSS16, PRSS21, PRSS22, PRSS27, PRSS33, PRSS8, PSD4, PSME4, PSMG4, PTBP1, PTBP3, PTGES, PTGFRN, PTH2R, PTK7, PTP4A1, PTPN18, PTPN2, PTPRF, PTPRJ, PTPRK, PTPRU, PUM3, PUSL1, PXMP4, PYCR1, PYGB, PYM1, PYROXD1, PYROXD2, QARS1, QPCTL, QSER1, RAB11FIP1, RAB17, RAB24, RAB25, RAB27B, RAB3D, RAB42, RAB4A, RABEP2, RABGGTA, RACK1, RAD18, RAD51B, RAD9A, RAET1E, RAET1L, RAG1, RAI1, RANBP17, RAP1GAP2, RAP2B, RAPH1, RARB, RARRES1, RASA2, RASAL1, RASD1, RASEF, RASGEF1B, RASSF6, RASSF7, RAVER2, RBBP8, RBBP8NL, RBIS, RBM12B, RBM47, RCAN3, RCBTB2, RCC1, RCC2, RDH10, RDH13, RELCH, REST, RETREG3, REXO2, RGL2, RGS10, RHBDL2, RHCE, RHCG, RHD, RHOV, RHPN2, RIC3, RIN2, RIOX2, RIPK1, RIPK3, RIPK4, RMI1, RNASE13, RNASE4, RNASE8, RNF121, RNF144B, RNF145, RNF152, RNF183, RNF207, RNF223, RNF39, RNF43, RNPEP, RORC, RPIA, RPL18A, RPL41, RPL8, RPLP0, RPN2, RRAGD, RRBP1, RREB1, RSPH3, RSRP1, RTL10, RTP4, RUNX1, RUNX2, RUSF1, S100A11, S100A14, S100A16, S100A2, S100A8, SAA1, SAA2, SACK1E, SACK1F, SACK1H, SAP30BP, SAPCD2, SAR1B, SAV1, SBNO2, SCAMP2, SCAMP4, SCGB1D1, SCGB1D2, SCGB2A1, SCGB2A2, SCGB3A1, SCIN, SCNN1A, SCNN1B, SCNN1G, SCPEP1, SCYL3, SDC4, SDF2, SDF2L1, SDR42E1, SEC11C, SEC13, SEC16A, SEC23B, SEC23IP, SEC24A, SEC31A, SEC61A1, SEC61B, SEC63, SECTM1, SEL1L3, SELENOS, SEMA3E, SEMA4A, SEMA4B, SERINC2, SERINC5, SERP1, SERPINA3, SERPINB1, SERPINB13, SERPINB2, SERTAD4, SESTD1, SETD6, SF3B1, SFRP1, SFT2D1, SFT2D2, SFXN2, SFXN4, SGMS1, SGSH, SGSM3, SH2D3A, SH2D4A, SH3BGRL2, SH3BP4, SH3PXD2B, SH3RF1, SH3YL1, SHANK2, SHB, SHC2, SHLD1, SHLD2, SHROOM3, SIDT1, SIGIRR, SINHCAF, SIPA1L3, SIX1, SIX2, SIX4, SLC10A7, SLC11A2, SLC12A2, SLC12A8, SLC13A2, SLC15A2, SLC16A11, SLC16A13, SLC16A14, SLC17A5, SLC1A5, SLC22A23, SLC25A10, SLC25A16, SLC25A21, SLC25A37, SLC25A45, SLC26A2, SLC26A5, SLC26A9, SLC27A1, SLC28A3, SLC2A10, SLC2A9, SLC30A5, SLC30A7, SLC31A1, SLC31A2, SLC33A1, SLC33A2, SLC34A2, SLC35A1, SLC35A3, SLC35A4, SLC35B2, SLC35B3, SLC35C1, SLC35D4, SLC35E1, SLC35E3, SLC35F2, SLC35H1, SLC37A1, SLC37A2, SLC38A10, SLC39A11, SLC39A7, SLC39A8, SLC39A9, SLC44A3, SLC44A4, SLC46A3, SLC49A3, SLC4A11, SLC60A2, SLC67A2, SLC6A6, SLC9A1, SLC9A2, SLC9D1, SLCO4C1, SLFN13, SLFN5, SLITRK6, SLK, SLPI, SLX1A, SMAD1, SMARCD2, SMC5, SMC6, SMCO4, SMCR8, SMIM1, SMIM14, SMIM22, SMIM31, SMO, SMPD2, SMPDL3B, SMR3A, SMR3B, SOCS6, SOSTDC1, SOWAHB, SOX10, SOX4, SOX9, SP1, SP140L, SPAG1, SPAG11B, SPAG4, SPATA18, SPATS2, SPATS2L, SPCS1, SPCS3, SPDEF, SPG11, SPHK1, SPICE1, SPIDR, SPINK14, SPINK6, SPINK8, SPINT1, SPINT2, SPPL2A, SPRR1A, SPRR1B, SPRR2A, SPRR2B, SPRR2D, SPRR3, SPTLC2, SPTSSA, SPTY2D1, SRARP, SRCAP, SRD5A3, SREBF1, SREK1, SRMS, SRP54, SRPRA, SRPRB, SRRM2, SRSF6, SSH3, SSR2, ST14, ST3GAL4, ST6GAL1, ST6GALNAC1, STAM2, STAP2, STARD10, STATH, STEAP3, STIM1, STK38, STK39, STRBP, STRN, STT3A, STX17, STX19, STX5, STXBP2, STYK1, SUCO, SUDS3, SULT1E1, SUMF1, SUMF2, SURF4, SUSD6, SVOPL, SYNE4, SYNGR2, SYNJ2, SYPL1, SYT7, SYT8, SYTL1, SYTL3, SYVN1, TACSTD2, TAGLN2, TAPBP, TAPBPL, TAS1R3, TAS2R10, TAS2R13, TAS2R9, TBC1D22B, TBC1D30, TBCD, TBCEL, TBX1, TC2N, TCAF2, TCEA3, TCIM, TCN1, TCP11L2, TCTN2, TCTN3, TECR, TEN1, TENT5A, TENT5C, TEPSIN, TESC, TESK2, TET1, TET2, TEX9, TFAP2A, TFAP2B, TFAP2C, TFCP2L1, TFF3, TGDS, TGFA, TGFB2, TGIF1, TGM1, TGM3, THBS4, THEM6, TIFA, TIGD2, TIGD6, TIMCC, TIRAP, TJP3, TLCD1, TLR1, TLR2, TLR3, TLR5, TLX1, TM4SF1, TM7SF3, TM9SF1, TM9SF2, TM9SF3, TMBIM4, TMBIM6, TMC4, TMC5, TMC6, TMCO1, TMCO4, TMCO6, TMED10, TMED2, TMED3, TMED9, TMEM101, TMEM102, TMEM123, TMEM125, TMEM127, TMEM135, TMEM139, TMEM150C, TMEM161B, TMEM179B, TMEM184A, TMEM200C, TMEM208, TMEM213, TMEM214, TMEM217, TMEM218, TMEM238, TMEM248, TMEM258, TMEM268, TMEM33, TMEM39A, TMEM41A, TMEM41B, TMEM44, TMEM50A, TMEM59, TMEM61, TMEM62, TMEM63A, TMEM87A, TMEM87B, TMF1, TMOD3, TMPPE, TMPRSS11A, TMPRSS11B, TMPRSS11D, TMPRSS11E, TMPRSS13, TMPRSS2, TMPRSS3, TMPRSS5, TNFAIP2, TNFRSF10A, TNFRSF11A, TNFRSF17, TNFRSF18, TNFRSF19, TNFRSF21, TNFSF10, TNFSF13, TNFSF15, TNK1, TNKS2, TNN, TNS4, TOB1, TOM1, TOM1L1, TOP6BL, TOR3A, TOX3, TP53INP1, TP73, TPD52, TPD52L1, TPT1, TRABD, TRADD, TRAF3IP2, TRAF4, TRAF7, TRAK1, TREX1, TRIM16, TRIM26, TRIM27, TRIM4, TRIM47, TRIM6, TRIM68, TRIM8, TRIP11, TRMO, TRPM4, TRPS1, TRPV4, TRPV6, TSHZ2, TSPAN1, TSPAN12, TSPAN13, TSTD1, TTC12, TTC17, TTC22, TTC39C, TTC6, TTC7A, TTC9, TUBA1C, TUBD1, TVP23B, TVP23C, TXN, TXNDC11, TXNDC12, TXNDC17, TXNDC5, TYMP, UAP1, UAP1L1, UBA5, UBD, UBE2J1, UBE2Q2, UBXN4, UCK2, UNC50, UNC93B1, UQCC3, URB1, USP43, UTP20, UVSSA, VAMP8, VANGL1, VANGL2, VGLL4, VMAC, VPS25, VPS37B, VPS37C, VPS4B, VPS54, VRK2, VSIG10L, VTCN1, VWA2, VWA5A, VWDE, WDR45B, WDR55, WDR5B, WDR72, WDR77, WDSUB1, WEE1, WFDC2, WIPI1, WNK2, WNT3A, WNT5B, WRN, WWC1, XBP1, XKR6, XYLB, YARS2, YES1, YIPF1, YIPF2, YIPF3, YIPF5, ZBED6, ZBP1, ZBTB42, ZBTB7C, ZC3H12A, ZDHHC1, ZDHHC12, ZDHHC13, ZDHHC16, ZDHHC23, ZDHHC5, ZDHHC6, ZFP3, ZFP36L1, ZFP62, ZFYVE19, ZG16B, ZKSCAN1, ZMYND15, ZNF107, ZNF138, ZNF19, ZNF207, ZNF212, ZNF215, ZNF217, ZNF224, ZNF264, ZNF280D, ZNF292, ZNF3, ZNF320, ZNF33A, ZNF33B, ZNF345, ZNF396, ZNF417, ZNF436, ZNF440, ZNF443, ZNF462, ZNF468, ZNF491, ZNF524, ZNF525, ZNF550, ZNF552, ZNF562, ZNF577, ZNF586, ZNF587, ZNF587B, ZNF598, ZNF619, ZNF644, ZNF648, ZNF652, ZNF66, ZNF662, ZNF69, ZNF697, ZNF701, ZNF765, ZNF776, ZNF780A, ZNF782, ZNF792, ZNF805, ZNF808, ZNF813, ZNF816, ZNF823, ZNF827, ZNF837, ZNF852, ZNF860, ZNF888, ZNF91, ZSCAN16, ZSCAN25, ZSCAN4, ZSWIM4, ZW10, ZXDC
Column: 41467_2020_20087_MOESM11_ESM.xlsx-Supplementary_Data_8B-FinucaneSEG_Minor_Salivary_Gland
Caption: S-LDSC. We determined that the non-coding annotations retained the bulk of the overall signals (**8**)  Supplementary Dataset 8

Paper: PMC7721881 (part 17 of 81)
